Paper: PMC13737045
Gene lists read by software from the paper's tables and supplementary files (Rummagene). Names were converted to human gene symbols, whatever the organism studied; row order is not kept.

Column: 41467_2026_77110_MOESM1_ESM.pdf-5-STAT5A
Genes (11): JAK1, STAT3, STAT5A, STAT1, STAT2, STAT5B, TYK2, STAT4, JAK2, STAT6, JAK3

Column: 41467_2026_77110_MOESM1_ESM.pdf-5-CD8B
Genes (11): IL2RG, CD81, CD3D, IL2RA, IL2, IL9R, CD8A, IL7R, IL2RB, TSG101, CD8B
